Paper: PMC6328607 (part 6 of 15)
Gene lists read by software from the paper's tables and supplementary files (Rummagene). Names were converted to human gene symbols, whatever the organism studied; row order is not kept.

Column: 41467_2018_7987_MOESM5_ESM.xlsx-Gene-Sets-Unnamed_205
Caption: (Weighted), and Metric for ranking genes (t Test). Values represent the False Discovery Rate (-log**2**)  Supplementary Data 2
Genes (28): MAOA, TNFAIP2, TSPAN2, DHRS13, IL27RA, PRPF3, STXBP1, HAS2, S100A11, CDH4, CNPY4, PIK3R1, TNFSF13B, NADSYN1, MND1, SERPINB8, IGFBP2, EGLN3, CCNE1, RIMKLB, RETN, GSTO1, JCHAIN, SKP2, TFPI2, MTA2, ASPH, CPD

Column: 41467_2018_7987_MOESM5_ESM.xlsx-Gene-Sets-Unnamed_206
Caption: (Weighted), and Metric for ranking genes (t Test). Values represent the False Discovery Rate (-log**2**)  Supplementary Data 2
Genes (28): ABCA8, GTSE1, SERINC5, TAF4, MAP1LC3A, NAV1, CPNE2, SLC66A3, COL12A1, ELL2, TUBA1B, IL10, MYBBP1A, VSIG4, PIM2, PRSS23, S100A13, WT1, KIF20B, S100A16, CCNE2, SACK1D, ZCCHC24, SLC16A3, CDC7, GLT8D2, TTR, CDK2

Column: 41467_2018_7987_MOESM5_ESM.xlsx-Gene-Sets-Unnamed_207
Caption: (Weighted), and Metric for ranking genes (t Test). Values represent the False Discovery Rate (-log**2**)  Supplementary Data 2
Genes (29): SYNGR3, SLC20A1, PSMB6, NBN, MAP1LC3B, CPT1A, PKIA, SLA, TUBB3, CDK6, MACROH2A1, IL12RB1, WIPF1, LAMC1, COL1A1, MSH2, ENC1, TEAD4, RNF167, DCK, TULP3, XK, CIBAR1, CCNF, KIF24, CDT1, NEK2, GXYLT1, NABP2

Column: 41467_2018_7987_MOESM5_ESM.xlsx-Gene-Sets-Unnamed_208
Caption: (Weighted), and Metric for ranking genes (t Test). Values represent the False Discovery Rate (-log**2**)  Supplementary Data 2
Genes (30): TFDP1, CDKN2C, PSMC3IP, HOGA1, ZCCHC2, PEX11A, MTBP, CREB5, PKIG, ZC3H18, ETV1, SFT2D2, H2AZ1, COL4A1, FANCD2, TYRO3, MMP14, DNA2, SLC2A14, MAPRE3, LRRN1, AMOTL2, ENDOD1, GXYLT1, NCALD, IL12RB2, SLBP, LAGE3, XRCC3, NOCT

Column: 41467_2018_7987_MOESM5_ESM.xlsx-Gene-Sets-Unnamed_209
Caption: (Weighted), and Metric for ranking genes (t Test). Values represent the False Discovery Rate (-log**2**)  Supplementary Data 2
Genes (29): PSMD2, NKAIN2, IL13, NDRG1, NRM, SLC2A3, SGK1, NOC2L, CCT2, FEN1, GXYLT2, CLMP, MARCKS, COQ8A, COL4A2, SLC1A5, MYBL1, TIAM1, ZNF80, FBN1, PLAG1, AZI2, ENOX1, LAMB2, CREG1, VIL1, EVI2A, HARS1, CDKN3

Column: 41467_2018_7987_MOESM5_ESM.xlsx-Gene-Sets-Unnamed_210
Caption: (Weighted), and Metric for ranking genes (t Test). Values represent the False Discovery Rate (-log**2**)  Supplementary Data 2
Genes (26): WT1, DHRS13, CCT6A, FBN2, SLC16A1, NDUFS1, NOTCH1, CDT1, COL4A3, ENPP2, HEPH, PKNOX2, HAS2, POGLUT3, MYBL2, ZWINT, SLC2A1, GXYLT2, MATN2, POLR2D, SLCO5A1, CRIM1, SMTN, VGLL4, CAVIN1, EYA1

Column: 41467_2018_7987_MOESM5_ESM.xlsx-Gene-Sets-Unnamed_211
Caption: (Weighted), and Metric for ranking genes (t Test). Values represent the False Discovery Rate (-log**2**)  Supplementary Data 2
Genes (24): SLC2A5, TSPAN5, CCT7, FBXO5, CENPA, PLPP1, LOX, ANK3, SMURF2, ACSS2, CRIP2, TUBA1B, GLYR1, PTTG1, DCHS1, CYP11B2, ZC3H12A, COL4A4, GINS2, HAT1, MCEE, ADAT2, ENTPD1, MYPN

Column: 41467_2018_7987_MOESM5_ESM.xlsx-Gene-Sets-Unnamed_212
Caption: (Weighted), and Metric for ranking genes (t Test). Values represent the False Discovery Rate (-log**2**)  Supplementary Data 2
Genes (26): SULF2, FAM149A, NCAPD2, NT5E, GOLGA8A, IL18RAP, PGM5, CROT, COL8A1, ATP6AP2, ACADSB, HAUS6, CEP55, CDT1, SLC39A6, NEBL, CENPE, RAD51, PPARD, PARPBP, PTGES, FEN1, CD44, ENTPD3, TM6SF1, SOCS1

Column: 41467_2018_7987_MOESM5_ESM.xlsx-Gene-Sets-Unnamed_213
Caption: (Weighted), and Metric for ranking genes (t Test). Values represent the False Discovery Rate (-log**2**)  Supplementary Data 2
Genes (27): GOLGA8A, SGPP1, FGF2, CD109, GNS, EPB41L4B, HAUS5, GPR137B, NUMBL, IL1B, SPRY4, CSF3, NCAPD3, NPEPL1, RANGAP1, NET1, AMOTL2, SLC7A5, PPP1R2, CDADC1, HBEGF, ADGRA2, S1PR1, MEIS1, FAM171B, CENPF, COQ7

Column: 41467_2018_7987_MOESM5_ESM.xlsx-Gene-Sets-Unnamed_214
Caption: (Weighted), and Metric for ranking genes (t Test). Values represent the False Discovery Rate (-log**2**)  Supplementary Data 2
Genes (27): IL1R1, RBM19, SMAD2, NUP205, NCAPG, EPB41L5, HELLS, CDC16, PPP2R5C, GOLGA8A, MEIS3, GRAMD1B, CDR2L, KDELR3, DIP2C, PRRG4, SRRM2, TMPO, CST6, GNG8, TAFA5, CENPH, FEN1, COTL1, PPM1A, FGFR1, NFKBIZ

Column: 41467_2018_7987_MOESM5_ESM.xlsx-Gene-Sets-Unnamed_215
Caption: (Weighted), and Metric for ranking genes (t Test). Values represent the False Discovery Rate (-log**2**)  Supplementary Data 2
Genes (25): BCL10, FAM20C, HIGD1A, HOXD3, ZBTB41, C1RL, PIEZO2, OGA, IL1RAP, GOLGA8A, SMARCD1, ARMCX1, ERAP1, NKTR, PCK2, SLC16A1, UCK2, CPAP, FIGNL1, CPNE1, NUSAP1, DENND2B, RBPMS, NCAPG2, TMOD2

Column: 41467_2018_7987_MOESM5_ESM.xlsx-Gene-Sets-Unnamed_216
Caption: (Weighted), and Metric for ranking genes (t Test). Values represent the False Discovery Rate (-log**2**)  Supplementary Data 2
Genes (25): CEP85, DIPK1A, CENPK, NXPH4, MINDY1, PRKCB, GINS2, IL21R, CDC20, NCAPH, PCDHB14, TNC, MGP, GOLGA8A, CTDSPL, TMEM200B, BCL2, RFC2, SPAG8, HIVEP2, NASP, CPNE2, ERC2, STX1A, DDR2

Column: 41467_2018_7987_MOESM5_ESM.xlsx-Gene-Sets-Unnamed_217
Caption: (Weighted), and Metric for ranking genes (t Test). Values represent the False Discovery Rate (-log**2**)  Supplementary Data 2
Genes (26): NDC80, CRCT1, OTULINL, WDHD1, KLHDC1, IL2RA, CPVL, PRL, CAMK2N1, TNNT1, CTNNAL1, CENPL, ODF2, PPAT, PARPBP, CDC23, TNFAIP3, TBX3, MGST3, GOLGA8A, HK2, ETNK1, RFC3, SRGN, NT5DC1, FBXL2

Column: 41467_2018_7987_MOESM5_ESM.xlsx-Gene-Sets-Unnamed_218
Caption: (Weighted), and Metric for ranking genes (t Test). Values represent the False Discovery Rate (-log**2**)  Supplementary Data 2
Genes (28): PSAT1, CENPM, TRIM3, GABARAPL1, OGDH, VEGFA, SLC4A4, SRI, CTSD, RFC5, GPCPD1, CDC25A, IL2RB, GPRC5B, FMN2, FGFBP3, FBXL7, HAUS5, HMGA2, F2R, NT5E, BCL2L11, TCF7L2, NEFM, CR1, PTP4A2, TBC1D8B, MIEN1

Column: 41467_2018_7987_MOESM5_ESM.xlsx-Gene-Sets-Unnamed_219
Caption: (Weighted), and Metric for ranking genes (t Test). Values represent the False Discovery Rate (-log**2**)  Supplementary Data 2
Genes (27): TFPI2, P4HA1, NUSAP1, TMPO, SSUH2, CYTH4, CTSH, TRIM7, CDC25C, BEX4, OS9, IL2RG, MRTFA, SMOC2, RAP2C, F3, CREB1, RHEB, CENPN, HMGB2, REEP4, FN1, SDCBP, RBP1, FUNDC1, FBXO36, STK38

Column: 41467_2018_7987_MOESM5_ESM.xlsx-Gene-Sets-Unnamed_220
Caption: (Weighted), and Metric for ranking genes (t Test). Values represent the False Discovery Rate (-log**2**)  Supplementary Data 2
Genes (27): ESPN, P4HTM, FGF10, CDC26, CTSZ, FNDC3A, CD14, LIN9, AGAP3, STX3, UGT8, ORC1, PTCH1, UCK2, IL4R, SERAC1, FABP4, PBK, TGFA, CREB3L2, GPRASP3, TUBA8, HMGB3, FOXM1, CFH, MKRN1, RHOD

Column: 41467_2018_7987_MOESM5_ESM.xlsx-Gene-Sets-Unnamed_221
Caption: (Weighted), and Metric for ranking genes (t Test). Values represent the False Discovery Rate (-log**2**)  Supplementary Data 2
Genes (27): PTPN22, FGF7, SEPTIN11, IL5, MYO19, HMGN5, TENT4B, TGFB2, DTNA, ORC6, BICC1, CRELD1, SLC4A3, TAGLN, ZFP36, CHEK2, UNG, KMT2E, TXLNG, CEP152, FOXRED1, PC, RND3, CDK11B, NASP, FABP5, RMND1

Column: 41467_2018_7987_MOESM5_ESM.xlsx-Gene-Sets-Unnamed_222
Caption: (Weighted), and Metric for ranking genes (t Test). Values represent the False Discovery Rate (-log**2**)  Supplementary Data 2
Genes (26): MBNL3, HPRT1, FGFR1, CLDN10, TIA1, PAPSS2, PPAT, MFRP, IL6, TRMT2B, CDC42, PRRT2, DIPK1B, CRIM1, RNF26, TAX1BP3, RFLNB, SMIM29, PCBP4, PBK, PTPN6, WNT5A, GRN, MMP14, CEP164, FRAS1

Column: 41467_2018_7987_MOESM5_ESM.xlsx-Gene-Sets-Unnamed_223
Caption: (Weighted), and Metric for ranking genes (t Test). Values represent the False Discovery Rate (-log**2**)  Supplementary Data 2
Genes (24): BIRC2, CENPQ, PCSK6, TIMP1, FGFR1, TPRG1, CXXC5, PCGF2, RNMT, PLK1, PCDH7, DCP1B, CRY1, CEP55, TCF4, PUM3, PTPRC, FRMD6, PGBD1, HSP90AA1, OTULINL, MNAT1, SLC4A4, CDC42EP3

Column: 41467_2018_7987_MOESM5_ESM.xlsx-Gene-Sets-Unnamed_224
Caption: (Weighted), and Metric for ranking genes (t Test). Values represent the False Discovery Rate (-log**2**)  Supplementary Data 2
Genes (28): FGFR1, CEP78, FRY, TFF3, BIRC5, ACTB, TNFRSF10A, SERTAD3, CNOT9, CSRP2, POLA1, CHRDL1, CDC42SE1, MNT, PTPRN2, XTBD1, HSPA14, FAM107A, CXCL8, HAPLN1, CSE1L, PDCD4, CYFIP2, ZNF195, LIPG, THBS3, PDIA4, REEP4

Column: 41467_2018_7987_MOESM5_ESM.xlsx-Gene-Sets-Unnamed_225
Caption: (Weighted), and Metric for ranking genes (t Test). Values represent the False Discovery Rate (-log**2**)  Supplementary Data 2
Genes (26): MTARC2, RAB33A, PDE9A, TNFRSF10B, LIN9, THSD4, PEG10, FSCN1, BMP2K, CYP2U1, POLA2, HSPA4, THY1, CETN3, ZNF236, TALDO1, RRAD, NOSTRIN, SMCO4, FHL2, HAPLN2, CSGALNACT1, SESN1, RNF26, ALG14, CDC45

Column: 41467_2018_7987_MOESM5_ESM.xlsx-Gene-Sets-Unnamed_226
Caption: (Weighted), and Metric for ranking genes (t Test). Values represent the False Discovery Rate (-log**2**)  Supplementary Data 2
Genes (27): SPATA19, CFLAR, SLC36A1, TNFRSF12A, CSRP1, ZNF275, FAM168A, RASGRP2, CHEK2, AXIN2, HSPA4L, PDK1, FSTL1, HAPLN2, CDH3, BMP4, FLT1, IL9, CDK14, CDC6, POLE2, RRAS, MTCH1, KANK2, TIMP2, MRC2, BZW2

Column: 41467_2018_7987_MOESM5_ESM.xlsx-Gene-Sets-Unnamed_227
Caption: (Weighted), and Metric for ranking genes (t Test). Values represent the False Discovery Rate (-log**2**)  Supplementary Data 2
Genes (28): TNRC6A, ADIPOR1, CDC7, FLT1, IMMT, BMP6, KCNK5, PDS5B, FAM171B, MBNL3, DHTKD1, MT1A, FSTL3, CST6, JADE2, FZD1, MMS22L, POLR3G, DYRK1B, RBL1, RRS1, CGN, HAPLN3, TMSB4X, CYP4F3, CFAP161, ZNF367, HSPD1

Column: 41467_2018_7987_MOESM5_ESM.xlsx-Gene-Sets-Unnamed_228
Caption: (Weighted), and Metric for ranking genes (t Test). Values represent the False Discovery Rate (-log**2**)  Supplementary Data 2
Genes (28): FLT1, CCN2, HSPH1, PIGU, CENPQ, IRF1, TOB1, PHF21A, RUSC1, MAP3K8, SGPP1, FYN, CHD2, RCAN3, RBM38, CYP4X1, MCOLN1, PMP22, MT2A, ATP10A, TOGARAM2, PFKFB3, BNIP2, SHF, LRR1, HAPLN3, TNFRSF1B, ZWINT

Column: 41467_2018_7987_MOESM5_ESM.xlsx-Gene-Sets-Unnamed_229
Caption: (Weighted), and Metric for ranking genes (t Test). Values represent the False Discovery Rate (-log**2**)  Supplementary Data 2
Genes (26): PAXIP1, CTH, PIK3C2B, MTSS2, GADD45G, PGPEP1, REPS2, HTRA1, TENT5B, CCN4, FOXA2, DAAM1, MUSTN1, CCN2, TMEM243, CHD6, HAPLN4, FZD1, S100A11, IRF1, TP53BP1, PRIM1, NUF2, TMED5, BRCA1, TOP1

Column: 41467_2018_7987_MOESM5_ESM.xlsx-Gene-Sets-Unnamed_230
Caption: (Weighted), and Metric for ranking genes (t Test). Values represent the False Discovery Rate (-log**2**)  Supplementary Data 2
Genes (26): RERE, IER3, DAPK1, TAX1BP1, CDCA2, TMEM255B, PIK3R2, TPM1, XTBD1, CTNNAL1, ZBTB44, PRIM2, CHEK1, CD68, ENC1, FZD5, SIGLEC10, HDAC10, FOXD1, TPM2, MVD, S100A2, RGS19, MYO1D, PHLDA1, PLAUR

Column: 41467_2018_7987_MOESM5_ESM.xlsx-Gene-Sets-Unnamed_231
Caption: (Weighted), and Metric for ranking genes (t Test). Values represent the False Discovery Rate (-log**2**)  Supplementary Data 2
Genes (25): RGS10, RNF26, PSMC3IP, CDCA3, FOXD1, PRND, TRIM22, CSGALNACT1, TIMCC, S100A3, DAZAP2, MAFB, PCSK6, IFIT2, BTG2, PIAS1, IL4R, PIK3R3, FZD7, MXD4, CTPS1, N4BP2L1, LRATD1, HDAC10, IRF5

Column: 41467_2018_7987_MOESM5_ESM.xlsx-Gene-Sets-Unnamed_232
Caption: (Weighted), and Metric for ranking genes (t Test). Values represent the False Discovery Rate (-log**2**)  Supplementary Data 2
Genes (25): DCBLD2, RNF103, MYL12B, PIH1D1, IRF9, HDAC11, P4HA3, PIGP, FOXG1, TRAF3, PTX3, IFRD1, CDCA4, SH3PXD2B, TSC22D1, CDH3, MYO1B, CXADR, PLEKHA3, GALNT14, FARP1, HIRIP3, SAC3D1, NAV2, CHML

Column: 41467_2018_7987_MOESM5_ESM.xlsx-Gene-Sets-Unnamed_233
Caption: (Weighted), and Metric for ranking genes (t Test). Values represent the False Discovery Rate (-log**2**)  Supplementary Data 2
Genes (26): RPL21, CEMIP2, TRAF5, CACNA1A, FXYD5, CHORDC1, MSRB3, SESN3, FBLN5, IFRD2, MMS22L, HAUS6, TTC8, CDCA5, ITGAM, MYO10, RRAD, ASAP2, HDAC11, PKM, RAD51, GALNT3, SAE1, CYB5B, PIK3R1, RARRES1

Column: 41467_2018_7987_MOESM5_ESM.xlsx-Gene-Sets-Unnamed_234
Caption: (Weighted), and Metric for ranking genes (t Test). Values represent the False Discovery Rate (-log**2**)  Supplementary Data 2
Genes (25): MYO1D, TRIP10, RPS6KA3, ATP10A, CYP2U1, FBN1, IGF2, LMOD1, FZD1, PKMYT1, PITPNC1, RANGAP1, DDIT4, RP2, ITGB2, NDUFA1, TUBA4A, CDCA7, ASNSD1, RFC2, USP11, SAR1B, CEBPD, CHST13, GANC

Column: 41467_2018_7987_MOESM5_ESM.xlsx-Gene-Sets-Unnamed_235
Caption: (Weighted), and Metric for ranking genes (t Test). Values represent the False Discovery Rate (-log**2**)  Supplementary Data 2
Genes (25): CHPT1, RFC3, GADD45G, PGAP6, DDX17, SULF2, LRP12, SCO1, RUFY1, GALNT18, TSPAN3, GAS2L3, FBXO2, IGFBP6, HDAC9, UAP1, PKD2, TTLL3, PKN1, KRTAP12-2, CCN1, CDCA7L, NAALAD2, CHST14, PPIF

Column: 41467_2018_7987_MOESM5_ESM.xlsx-Gene-Sets-Unnamed_236
Caption: (Weighted), and Metric for ranking genes (t Test). Values represent the False Discovery Rate (-log**2**)  Supplementary Data 2
Genes (27): ITPR2, PDE2A, ULBP2, C1QA, IL33R, GBP2, HLX, FBXO42, GATA3, DAAM1, PLEKHG4, HEXB, CDCA8, RPS6KA3, PARD6B, CHST3, SIGLEC10, DEF6, NAB2, RFC4, HS1BP3, PFKFB1, SFN, PLCG2, S100A11, OLFML2B, TUBA4A

Column: 41467_2018_7987_MOESM5_ESM.xlsx-Gene-Sets-Unnamed_237
Caption: (Weighted), and Metric for ranking genes (t Test). Values represent the False Discovery Rate (-log**2**)  Supplementary Data 2
Genes (26): C1QB, JUN, DENND1B, PCSK6, UPP1, GCAT, SLC4A4, SAMM50, INCENP, INHBB, TCN2, PLK1, FERMT2, HLX, VCAN, NACC2, RFC5, ENAH, DAB2, SRD5A1, SH3BP4, CDH2, GCH1, PLEKHA1, CHST7, H2AC21

Column: 41467_2018_7987_MOESM5_ESM.xlsx-Gene-Sets-Unnamed_238
Caption: (Weighted), and Metric for ranking genes (t Test). Values represent the False Discovery Rate (-log**2**)  Supplementary Data 2
Genes (27): DENND3, FGFR1, GCNT1, SHCBP1, DACH2, RFWD3, AMZ2, CDH4, CIT, GEM, SYAP1, HLX, NAGA, ZNF384, HIRIP3, VANGL2, JUND, SELL, ZNF174, PLTP, INHBA, C1QC, ARHGAP24, PLOD2, APP, CHEK1, ADK

Column: 41467_2018_7987_MOESM5_ESM.xlsx-Gene-Sets-Unnamed_239
Caption: (Weighted), and Metric for ranking genes (t Test). Values represent the False Discovery Rate (-log**2**)  Supplementary Data 2
Genes (25): CYP3A7, PML, CDK2, NR4A3, HAUS6, CD93, KARS1, VEGFA, HELZ2, DENND4C, IPO5, NAGK, GHR, GGH, FGG, CITED2, SPPL2C, CAP1, DAP, RGMB, SIVA1, DEPDC1B, SH2D1A, HLX, PPP1R9A

Column: 41467_2018_7987_MOESM5_ESM.xlsx-Gene-Sets-Unnamed_240
Caption: (Weighted), and Metric for ranking genes (t Test). Values represent the False Discovery Rate (-log**2**)  Supplementary Data 2
Genes (26): HLX, CDK6, WDR5, NDFIP1, HAT1, CITED4, PRKAB1, DBF4, FGL1, IPO7, GINS1, GHR, SKA2, C2, DEPTOR, RANGAP1, YIF1B, SIT1, KBTBD2, ADM, WNT16, NQO2, RGS4, SLC22A2, PDGFA, POLA1

Column: 41467_2018_7987_MOESM5_ESM.xlsx-Gene-Sets-Unnamed_241
Caption: (Weighted), and Metric for ranking genes (t Test). Values represent the False Discovery Rate (-log**2**)  Supplementary Data 2
Genes (24): POLG, FHDC1, SLA2, CFAP141, IDUA, GHR, SLC1A5, PFN2, TRAIP, DEPDC7, ZBED2, HLX, DHX58, IQGAP3, PRKD1, EFHD1, GINS2, KCNAB1, CDKN2C, TMBIM1, PPIF, DCK, CKAP2L, NDRG3

Column: 41467_2018_7987_MOESM5_ESM.xlsx-Gene-Sets-Unnamed_242
Caption: (Weighted), and Metric for ranking genes (t Test). Values represent the False Discovery Rate (-log**2**)  Supplementary Data 2
Genes (23): CDKN3, NDUFA6, GPX3, FCGRT, CGNL1, GLIPR1, KDR, RETN, RRM1, PARD6B, DCN, SLC38A10, CKS2, C3AR1, HMCN1, ZFP36, DFFA, IRGM, PROS1, SLC35E2B, POLR2A, MFSD11, GJA5

Column: 41467_2018_7987_MOESM5_ESM.xlsx-Gene-Sets-Unnamed_243
Caption: (Weighted), and Metric for ranking genes (t Test). Values represent the False Discovery Rate (-log**2**)  Supplementary Data 2
Genes (25): HMCN2, ZKSCAN8, CLCN5, GLIS1, MTCL1, H2AC21, GSDME, SLC39A4, SLC7A1, FAP, DDAH1, GDF11, PRUNE2, RPA2, GK2, RHEB, ITGA6, CAB39, RRM2, POSTN, P2RX4, CDT1, DPEP1, SLC66A3, NDUFV3

Column: 41467_2018_7987_MOESM5_ESM.xlsx-Gene-Sets-Unnamed_244
Caption: (Weighted), and Metric for ranking genes (t Test). Values represent the False Discovery Rate (-log**2**)  Supplementary Data 2
Genes (23): CHEK1, SLC3A2, DGKA, NR2F1, NFIB, ASAP1, PSD3, CDV3, NHERF1, GLIS3, CLDN18, SEMA3A, KCNH2, IVNS1ABP, GLDC, CALD1, ZCWPW1, ATOSB, ARAP2, SYN1, PPP1R10, HMCN2, AFF3

Column: 41467_2018_7987_MOESM5_ESM.xlsx-Gene-Sets-Unnamed_245
Caption: (Weighted), and Metric for ranking genes (t Test). Values represent the False Discovery Rate (-log**2**)  Supplementary Data 2
Genes (22): ASAP3, DCK, CLDN19, KIR2DL1, DEPDC1B, DHCR7, GBA1, TENM4, CDKN2C, SERPINB2, RXYLT1, GLS, ITGAV, PTER, SLC7A5, CALML4, JUN, ARID5A, NFIX, SMAD3, PPP1R14B, CENPA

Column: 41467_2018_7987_MOESM5_ESM.xlsx-Gene-Sets-Unnamed_246
Caption: (Weighted), and Metric for ranking genes (t Test). Values represent the False Discovery Rate (-log**2**)  Supplementary Data 2
Genes (23): LRRN1, YAP1, CLDN23, CENPE, LNPEP, UAP1L1, HAT1, PPP2R1A, FLRT3, CENPW, KIR2DL2, HLTF, SERPINB7, DHRS1, SMAD7, CLEC4M, COLGALT1, TRAPPC3, DDX11, KCNK2, NNMT, CAMK2B, PTGS1

Column: 41467_2018_7987_MOESM5_ESM.xlsx-Gene-Sets-Unnamed_247
Caption: (Weighted), and Metric for ranking genes (t Test). Values represent the False Discovery Rate (-log**2**)  Supplementary Data 2
Genes (23): CENPF, GMNN, FMN2, SMARCD3, NAB1, CCDC28A, SUV39H1, FBXO21, CLIC3, SGO2, NPC2, PTP4A1, DDX27, SGK1, PUM3, CDKN1A, KLF11, PPP2R5D, CAPG, TRAIP, SMC2, DHRS3, EFS

Column: 41467_2018_7987_MOESM5_ESM.xlsx-Gene-Sets-Unnamed_248
Caption: (Weighted), and Metric for ranking genes (t Test). Values represent the False Discovery Rate (-log**2**)  Supplementary Data 2
Genes (22): SHCBP1, FN1, KLF13, RAB3IP, DDX39A, CENPH, GNAQ, SMO, WDR19, SMG5, KPNA2, IFT80, PPP4C, CLIC5, CAPN2, TRIM2, UBE2L6, SMC4, PKNOX2, PCLAF, WNT3A, NPR3

Column: 41467_2018_7987_MOESM5_ESM.xlsx-Gene-Sets-Unnamed_249
Caption: (Weighted), and Metric for ranking genes (t Test). Values represent the False Discovery Rate (-log**2**)  Supplementary Data 2
Genes (25): MTMR14, CENPI, DKK1, GNB4, IFT81, SLC35E3, PPRC1, SAMD4A, SNX4, CLN6, HASPIN, DCHS1, NR1I4, MYL9, GNG11, DENND4B, SMPD4, RPA2, SLC16A6, FNIP2, CIP2A, KLF6, CA11, NRBP2, RABL3

Column: 41467_2018_7987_MOESM5_ESM.xlsx-Gene-Sets-Unnamed_250
Caption: (Weighted), and Metric for ranking genes (t Test). Values represent the False Discovery Rate (-log**2**)  Supplementary Data 2
Genes (24): RAP1GAP, IFT81, SLC15A3, KDSR, ZCWPW1, CARD10, DENND5B, SOCS2, KLF6, PRC1, ALG10, CPAP, POLA1, FOXK1, SNAI2, GPR107, NTPCR, KIF26B, CLN8, GNB4, RAP2C, SLC20A1, KIF11, PGM5

Column: 41467_2018_7987_MOESM5_ESM.xlsx-Gene-Sets-Unnamed_251
Caption: (Weighted), and Metric for ranking genes (t Test). Values represent the False Discovery Rate (-log**2**)  Supplementary Data 2
Genes (24): SNRPA1, CLSPN, KLHL2, MPZL1, RBM39, CASP3, CDKN2C, PNP, DCTN3, ADGRG6, FOXN3, VBP1, NUCB2, DLG5, IHO1, GNG2, CENPK, P4HA2, PRCC, DEPDC1, KIF20A, SLFN11, NPEPL1, SOCS3

Column: 41467_2018_7987_MOESM5_ESM.xlsx-Gene-Sets-Unnamed_252
Caption: (Weighted), and Metric for ranking genes (t Test). Values represent the False Discovery Rate (-log**2**)  Supplementary Data 2
Genes (23): SLIT1, MAGT1, KIF22, CENPL, FYN, GRAMD1B, CEP152, PRKACA, CLU, DEPDC1B, EZH1, DLK2, MYOF, GRAMD2B, RBM47, NYNRIN, SNX5, IL17C, CASP6, GNG2, SOCS4, STEAP1, KLK2

Column: 41467_2018_7987_MOESM5_ESM.xlsx-Gene-Sets-Unnamed_253
Caption: (Weighted), and Metric for ranking genes (t Test). Values represent the False Discovery Rate (-log**2**)  Supplementary Data 2
Genes (23): SMC2, DLL1, SPC24, GRK6, RBMXL1, MAN2A1, FZD4, DFFA, KIF23, OGN, CAV1, GPC1, ITGB5, SAC3D1, CENPW, CHML, KLRC1, SORBS3, PLXDC2, CENPM, CMTM7, QSOX2, NDUFB3

Column: 41467_2018_7987_MOESM5_ESM.xlsx-Gene-Sets-Unnamed_254
Caption: (Weighted), and Metric for ranking genes (t Test). Values represent the False Discovery Rate (-log**2**)  Supplementary Data 2
Genes (22): TBCK, DGKZ, NIPAL1, SMC4, BMP4, SUV39H1, CENPN, GPHN, HGSNAT, GTSE1, SORL1, PTK7, KLRF1, CNN3, SFRP2, IL24, CBR1, GABRP, RDH10, KIF2C, OSBPL1A, TCP11L1

Column: 41467_2018_7987_MOESM5_ESM.xlsx-Gene-Sets-Unnamed_255
Caption: (Weighted), and Metric for ranking genes (t Test). Values represent the False Discovery Rate (-log**2**)  Supplementary Data 2
Genes (25): ADAP1, CCAR1, KRT13, CENPO, CNOT2, H2AX, KPNA2, DOCK10, SPOCK2, STC1, IL25, GPNMB, DHCR7, PKP2, RICTOR, GADD45A, EGR2, GXYLT2, THBS1, OSMR, PTMS, SEC63, ZXDC, KIF4A, ATG13

Column: 41467_2018_7987_MOESM5_ESM.xlsx-Gene-Sets-Unnamed_256
Caption: (Weighted), and Metric for ranking genes (t Test). Values represent the False Discovery Rate (-log**2**)  Supplementary Data 2
Genes (25): IFT74, HASPIN, DOCK11, FBXO48, ALYREF, SPON1, IL25, FAT1, MMP2, STEAP1, COL12A1, H2AZ1, RNASET2, CENPQ, GPR176, GADD45G, KLF4, PCK2, PTTG1, DHFR, ADAMTS12, PRPSAP1, OXCT1, LAIR2, EHD4

Column: 41467_2018_7987_MOESM5_ESM.xlsx-Gene-Sets-Unnamed_257
Caption: (Weighted), and Metric for ranking genes (t Test). Values represent the False Discovery Rate (-log**2**)  Supplementary Data 2
Genes (25): GPRIN3, DOCK5, HABP4, GALK1, STIL, CEP152, LAPTM4B, IL18RAP, ATRAID, P2RX4, SSBP2, FST, HPRT1, TMEM200B, RPL31, TIMP2, TRPS1, DHRS13, EPB41L5, CD248, COL1A1, KPNA2, IL26, PYGB, CCL2

Column: 41467_2018_7987_MOESM5_ESM.xlsx-Gene-Sets-Unnamed_258
Caption: (Weighted), and Metric for ranking genes (t Test). Values represent the False Discovery Rate (-log**2**)  Supplementary Data 2
Genes (24): RPL37, DOK7, DHX37, COL4A1, TACC3, GREM1, KPNB1, SACM1L, NEK3, HBB, ZDHHC21, DLG2, IL26, WDHD1, POLA1, CHST15, CEP164, FIGNL1, STARD5, TK1, SVEP1, LARP4, PCK2, PYGO2

Column: 41467_2018_7987_MOESM5_ESM.xlsx-Gene-Sets-Unnamed_259
Caption: (Weighted), and Metric for ranking genes (t Test). Values represent the False Discovery Rate (-log**2**)  Supplementary Data 2
Genes (25): PCOLCE, HAUS2, DIAPH3, COL4A2, LAMC2, TAF7, RRAGD, RNFT2, DIO2, TNFRSF12A, FZD7, R3HDM1, HEG1, CCNA2, STAT5B, GSTA1, IL27, IHO1, LCK, DOP1B, GALNT2, GPRC5B, TCF19, ARSJ, SENP1

Column: 41467_2018_7987_MOESM5_ESM.xlsx-Gene-Sets-Unnamed_260
Caption: (Weighted), and Metric for ranking genes (t Test). Values represent the False Discovery Rate (-log**2**)  Supplementary Data 2
Genes (25): DIP2C, DST, PDCD4, RAB1B, CEP290, RBP1, TNFRSF21, COL4A3, HACL1, HELLS, TWSG1, RSF1, CCNB1, SLC1A6, TDP1, PSEN2, GALNT15, CEP152, STIM1, FARP1, LATS2, LCP2, IL6ST, STAT1, GSTA2

Column: 41467_2018_7987_MOESM5_ESM.xlsx-Gene-Sets-Unnamed_261
Caption: (Weighted), and Metric for ranking genes (t Test). Values represent the False Discovery Rate (-log**2**)  Supplementary Data 2
Genes (23): PDGFRA, C1QL1, RAB5C, CEP55, IL6ST, COL4A4, RSL1D1, PDGFRB, TOMM5, CLBA1, PDE2A, DTX4, HEXB, DIS3L2, PTPRQ, STK17A, GAS1, LDB3, TOP2A, DENND5A, CD14, LBR, SAC3D1

Column: 41467_2018_7987_MOESM5_ESM.xlsx-Gene-Sets-Unnamed_262
Caption: (Weighted), and Metric for ranking genes (t Test). Values represent the False Discovery Rate (-log**2**)  Supplementary Data 2
Genes (23): TPM4, RMND1, GCC2, MYH11, STK38, RUFY3, HIC2, PDGFRB, CEP78, LOXL3, PHYHIPL, LDHA, LDHB, COL8A1, NIPAL1, IL6ST, CDR2, DENND5A, DUSP4, TPX2, MCM4, CCNB2, FUCA2

Column: 41467_2018_7987_MOESM5_ESM.xlsx-Gene-Sets-Unnamed_263
Caption: (Weighted), and Metric for ranking genes (t Test). Values represent the False Discovery Rate (-log**2**)  Supplementary Data 2
Genes (23): MAP6, TPRKB, PRRT2, CCND1, HMBS, TRIP13, PTCH1, GCNT2, PDK4, SUOX, PKP2, FAM171B, IL6ST, COQ7, RXFP1, CDYL, DUSP6, CETN3, DLC1, ASGR1, LIG1, RACGAP1, KIF18A

Column: 41467_2018_7987_MOESM5_ESM.xlsx-Gene-Sets-Unnamed_264
Caption: (Weighted), and Metric for ranking genes (t Test). Values represent the False Discovery Rate (-log**2**)  Supplementary Data 2
Genes (22): LIF, HMGA1, LIN7C, PDE4B, NEO1, PER1, SNAI2, TPX2, CCND3, BST2, SALL1, COTL1, DLGAP5, DYNC1H1, ORC1, GJB2, CFLAR, FBXO48, TRPA1, IL6ST, GEM, TAF4

Column: 41467_2018_7987_MOESM5_ESM.xlsx-Gene-Sets-Unnamed_265
Caption: (Weighted), and Metric for ranking genes (t Test). Values represent the False Discovery Rate (-log**2**)  Supplementary Data 2
Genes (24): SWAP70, TRIP13, IL6ST, HMGA2, SAT1, UBE2S, TAGLN2, RARG, IL18RAP, LIN9, COL4A2, LIMK2, RUSC2, DYNC2H1, H1-5, CCNG1, RRP15, DMC1, GFPT2, CPQ, KDM5B, EDA2R, CPNE2, TPRG1

Column: 41467_2018_7987_MOESM5_ESM.xlsx-Gene-Sets-Unnamed_266
Caption: (Weighted), and Metric for ranking genes (t Test). Values represent the False Discovery Rate (-log**2**)  Supplementary Data 2
Genes (22): CSRP2, GHR, LAYN, INHBA, LRRC59, HMGB2, DDX39A, ZMPSTE24, RBM14, LMTK2, FIGNL1, CPVL, PHYH, TAP1, SBF2, STEAP2, RPS6KL1, ZFYVE1, UBE2T, CHAC2, DMD, TSC22D2

Column: 41467_2018_7987_MOESM5_ESM.xlsx-Gene-Sets-Unnamed_267
Caption: (Weighted), and Metric for ranking genes (t Test). Values represent the False Discovery Rate (-log**2**)  Supplementary Data 2
Genes (24): DNAH11, TSEN15, LRRC8C, EGFR, CUX1, NOCT, HMGB3, FZD2, SCAMP1, ARSJ, GLMN, SMCO4, PIAS3, UHRF1, TAX1BP3, RBM3, LPA, CHAF1A, POLD1, CR1, SRPRB, CCL2, GNG10, INHBA

Column: 41467_2018_7987_MOESM5_ESM.xlsx-Gene-Sets-Unnamed_268
Caption: (Weighted), and Metric for ranking genes (t Test). Values represent the False Discovery Rate (-log**2**)  Supplementary Data 2
Genes (24): AXIN2, GMNN, NLRP2, CHCHD4, SNTG1, LPIN2, MPZL1, PIK3R1, H2AX, NOCT, TUBA1A, SCD, VEPH1, LRRFIP1, EGR1, HMGN2, ZNFX1, TBC1D8, RCC2, CREB3L2, SLC1A6, HAS2, INHBA, DNAJC21

Column: 41467_2018_7987_MOESM5_ESM.xlsx-Gene-Sets-Unnamed_269
Caption: (Weighted), and Metric for ranking genes (t Test). Values represent the False Discovery Rate (-log**2**)  Supplementary Data 2
Genes (24): PTPRQ, GNLY, CD163, LSM2, ACTN3, KCNK5, HAVCR2, SCIN, CRELD1, SEMA5A, TUBA4A, GCC2, LTA, TBCD, INTS6L, INHBA, DNAJC6, HMMR, PKD2, RFC5, CHD9, RCE1, VRK1, EHBP1

Column: 41467_2018_7987_MOESM5_ESM.xlsx-Gene-Sets-Unnamed_270
Caption: (Weighted), and Metric for ranking genes (t Test). Values represent the False Discovery Rate (-log**2**)  Supplementary Data 2
Genes (23): SHF, PLA2G7, SEC62, HEBP2, LSM3, INHBA, EHD1, RFX1, CRIM1, ATF7IP2, HOXA1, WDHD1, TCEAL1, PLA2G4C, DNM3, TUBB2A, CHEK1, GAB2, GPC4, LIFR, CD207, COMP, MCM4

Column: 41467_2018_7987_MOESM5_ESM.xlsx-Gene-Sets-Unnamed_271
Caption: (Weighted), and Metric for ranking genes (t Test). Values represent the False Discovery Rate (-log**2**)  Supplementary Data 2
Genes (23): NR2F2, TUBB4B, DPPA5, CD2AP, SECISBP2L, TMED5, SMIM13, PLAT, DNMT1, EHF, NSD2, KIF18A, GPC6, AGFG2, LTB, LSM4, TCF7, ITGA3, MED26, CSGALNACT1, MMP11, INHBA, H1-3

Column: 41467_2018_7987_MOESM5_ESM.xlsx-Gene-Sets-Unnamed_272
Caption: (Weighted), and Metric for ranking genes (t Test). Values represent the False Discovery Rate (-log**2**)  Supplementary Data 2
Genes (23): XRCC2, SEMA4B, CHIC2, HK1, IL33R, ELAVL2, CSPG5, CRY1, ORC1, DOCK5, CAMK1D, ADGRF4, LTBP2, CD68, LY75, MEX3D, NBR1, CD36, TECR, TUBB3, PLCD1, INPP4B, HS3ST3B1

Column: 41467_2018_7987_MOESM5_ESM.xlsx-Gene-Sets-Unnamed_273
Caption: (Weighted), and Metric for ranking genes (t Test). Values represent the False Discovery Rate (-log**2**)  Supplementary Data 2
Genes (24): MOGAT2, MXD3, LYN, CRYAB, DNAJC18, DOT1L, RSPH3, HK1, CD44, PLD3, ELFN2, EDA2R, ZWILCH, ADGRG6, MAD2L1, TGFBR2, TIMCC, CSE1L, SELENOP, INPP4B, CHML, TUBB6, RNPS1, HSD3B1

Column: 41467_2018_7987_MOESM5_ESM.xlsx-Gene-Sets-Unnamed_274
Caption: (Weighted), and Metric for ranking genes (t Test). Values represent the False Discovery Rate (-log**2**)  Supplementary Data 2
Genes (23): CORO1C, MACF1, CD52, CHORDC1, POLD2, EMG1, TUFT1, SERPINA1, HSP90B1, DDX39A, MYO1B, DPF3, TIAL1, HK1, SLC25A45, RPAP1, ADGRG7, MAK16, ABHD4, INPP4B, CSRP1, PLTP, CEBPB

Column: 41467_2018_7987_MOESM5_ESM.xlsx-Gene-Sets-Unnamed_275
Caption: (Weighted), and Metric for ranking genes (t Test). Values represent the False Discovery Rate (-log**2**)  Supplementary Data 2
Genes (23): TLK1, ADRB1, INPP4B, CPXM1, ADGRG1, RPH3A, TXNIP, POLD1, MAPK6, CHRNA5, CST6, HOXB4, MAGEA9, CD53, CD300LB, TCP11L2, ENAH, LYVE1, DPH2, PMP22, SERPINB1, SESN3, HYI
